Paper: PMC10662873
Gene lists read by software from the paper's tables and supplementary files (Rummagene). Names were converted to human gene symbols, whatever the organism studied; row order is not kept.

Column: medi-102-e34367.nxml--Gene_symbol
Caption: Total **2**  Full names of genes in anoikis-related genes (ARGs)-related prognostic signatureBSGPLK1SPP1PBKNQO1
Genes (5): PLK1 PBK BSG SPP1 NQO1
